Paper: PMC8488674 (part 4 of 4)
Source: Rummagene, which extracts columns of genes from supplementary tables. Genes are given as human symbols even where the study used another organism, and not in the table's order.

Column: pnas.2106770118.sd02.xlsx-Long_QT_syndrome-Number_of_enriched_lists_5
Genes (1929): AAR2, ABCA2, ABCA3, ABCA4, ABCA5, ABCA7, ABCA8, ABCA9, ABCB1, ABCB10, ABCB11, ABCB4, ABCB5, ABCB6, ABCB7, ABCB9, ABCC1, ABCC2, ABCC3, ABCC4, ABCC5, ABCC6, ABCC8, ABCC9, ABCD1, ABCD2, ABCD3, ABCD4, ABCF3, ABCG1, ABCG2, ABCG5, ABCG8, ABHD11, ABHD18, ABHD3, ACAA2, ACAD10, ACADL, ACADM, ACADVL, ACIN1, ACOT12, ACP5, ACSF3, ACSS2, ACTA1, ACTG1, ADCK1, ADCK2, ADCYAP1R1, ADGRB2, ADGRE1, ADGRE5, ADGRL4, ADGRV1, ADK, ADORA1, ADPRS, ADRB2, AFG1L, AFMID, AGBL3, AGTR1, AHCY, AHNAK, AK2, AK5, AK7, AKT2, ALDH18A1, ALDH1B1, ALKAL2, AMPD3, ANK1, ANK2, ANK3, ANKH, ANKIB1, ANKRD17, ANKRD44, ANKRD50, ANKRD55, ANKS1A, ANO1, ANO2, ANO6, ANO9, ANXA1, ANXA6, ANXA7, AOC2, AP1B1, AP2A2, APAF1, APCS, APH1B, APP, AQP1, AQP10, AQP11, AQP12A, AQP2, AQP3, AQP4, AQP5, AQP6, AQP7, AQP8, ARF1, ARF3, ARFGAP2, ARL13B, ARL6, ARL8A, ARMC6, ARV1, ASIC1, ASIC2, ASIC3, ASIC4, ASIC5, ASPH, ASPSCR1, ATAD3A, ATAT1, ATP11B, ATP12A, ATP13A2, ATP1A1, ATP1A2, ATP1A3, ATP1B1, ATP1B3, ATP2A1, ATP2A2, ATP2B3, ATP2B4, ATP2C1, ATP2C2, ATP4A, ATP4B, ATP5F1B, ATP5F1C, ATP5ME, ATP5PB, ATP5PD, ATP5PF, ATP6V0A1, ATP6V0A4, ATP6V0D1, ATP6V1A, ATP6V1B2, ATP6V1C1, ATP6V1C2, ATP6V1E1, ATP6V1F, ATP6V1G1, ATP6V1G3, ATP6V1H, ATP7A, ATP7B, ATP8A1, ATP8A2, ATP8B1, AURKA, AURKC, AVEN, AVPR1B, AVPR2, BACE1, BACE2, BAG3, BAK1, BASP1, BAX, BBOF1, BBS1, BBS4, BBS5, BBS7, BBS9, BCAP29, BCAP31, BCL2L1, BCL2L2, BCL2L2-PABPN1, BCS1L, BEST1, BEST2, BEST3, BNIP3, BNIP3L, BPI, BRSK1, BSG, BSND, BTBD10, BTBD9, C1QBP, C1orf53, C8A, CACFD1, CACNA1A, CACNA1B, CACNA1C, CACNA1D, CACNA1E, CACNA1F, CACNA1G, CACNA1H, CACNA1I, CACNA1S, CACNA2D1, CACNA2D2, CACNA2D3, CACNB1, CACNB2, CACNB3, CACNB4, CACNG1, CACNG2, CACNG3, CACNG4, CACNG5, CACNG6, CACNG7, CACNG8, CALCA, CALCR, CALCRL, CALHM1, CALHM2, CALHM3, CALHM4, CALM1, CALM2, CALM3, CALML3, CALML5, CALR, CAMK1D, CAMK2A, CAMK2D, CAMLG, CAMP, CAND2, CAPN15, CAPN5, CASC3, CASR, CATSPER1, CATSPER2, CATSPER3, CATSPER4, CATSPERB, CATSPERD, CATSPERG, CAV1, CAV3, CCDC146, CCDC180, CCDC39, CCDC40, CCDC42, CCDC57, CCDC63, CCT2, CCT3, CCT4, CCT5, CCT6A, CCT7, CCT8, CD36, CD81, CD9, CDC25B, CDC50B, CDIPT, CDKL1, CDKL5, CELSR1, CEP104, CEP164, CETN1, CETN2, CFAP100, CFAP119, CFAP157, CFAP161, CFAP184, CFAP20, CFAP206, CFAP20DC, CFAP210, CFAP221, CFAP251, CFAP263, CFAP298, CFAP299, CFAP300, CFAP43, CFAP44, CFAP45, CFAP46, CFAP47, CFAP52, CFAP53, CFAP54, CFAP57, CFAP58, CFAP61, CFAP65, CFAP69, CFAP70, CFAP91, CFTR, CGNL1, CHCHD3, CHIT1, CHMP4B, CHRNA1, CHRNA10, CHRNA2, CHRNA3, CHRNA4, CHRNA5, CHRNA6, CHRNA7, CHRNA9, CHRNB1, CHRNB2, CHRNB3, CHRNB4, CHRND, CHRNE, CHRNG, CIMAP1A, CIT, CLCA1, CLCC1, CLCN1, CLCN2, CLCN3, CLCN4, CLCN5, CLCN6, CLCN7, CLCNKA, CLCNKB, CLDN15, CLDN16, CLDN19, CLDN22, CLDN23, CLDN4, CLDN7, CLDN8, CLDND1, CLIC1, CLIC2, CLIC3, CLIC4, CLIC5, CLIC6, CLNS1A, CLPB, CLPP, CLPTM1, CLRN1, CLRN2, CLRN3, CLTC, CLTRN, CLUH, CLVS2, CMTM7, CNGA1, CNGA2, CNGA3, CNGA4, CNGB1, CNGB3, CNNM2, CNNM3, CNNM4, CNOT4, CNOT6L, CNPY2, CNR1, CNTN2, COA6, COL24A1, COL6A1, COL6A3, COPZ1, COQ5, COQ8A, COX4I1, COX4I2, COX5A, COX5B, COX6A2, COX6B2, COX7A1, COX7A2, COX7B2, COX7C, COX8A, COX8C, CPA6, CPNE5, CPVL, CRAT, CRHR1, CROT, CSTB, CTNS, CUL5, CUX1, CWC27, CYB561, CYB5A, CYB5B, CYB5D1, CYBA, CYBB, CYC1, CYCS, CYP24A1, CYP26A1, CYP26C1, CYP3A4, CYP4F8, CYP4V2, CYP51A1, CYSLTR1, DAGLB, DAW1, DBH, DBT, DCD, DCLK1, DCTN1, DCUN1D1, DDX39B, DDX49, DECR1, DEFA1, DEFA1B, DEFA6, DEFB1, DEFB103A, DEFB103B, DEFB4A, DEFB4B, DERL1, DERL2, DHX29, DLD, DLEC1, DLST, DMD, DMPK, DNAAF1, DNAAF11, DNAAF2, DNAAF4, DNAAF5, DNAAF6, DNAH1, DNAH10, DNAH17, DNAH2, DNAH6, DNAH7, DNAH8, DNAH9, DNAI1, DNAI2, DNAI3, DNAI4, DNAI7, DNAJA3, DNAJB11, DNAJB12, DNAJB13, DNAJB5, DNAJB9, DNAJC2, DNAJC27, DNAJC7, DNAL1, DNAL4, DNALI1, DNM1, DNM1L, DPY30, DRC10, DRC11, DRC2, DRC3, DRC4, DRC5, DRC7, DRC8, DRC9, DSCC1, DUOX1, DUOX2, DUS3L, DUSP23, DUSP4, DYDC2, DYNC2H1, DYNC2I1, DYNC2I2, DYNC2LI1, DYNLL2, DYNLRB2, DYNLT1, DYNLT2B, DYRK4, EBP, ECE2, ECI2, EDF1, EEF1A2, EFHB, EFHC1, EHD2, EHMT2, EI24, EIF3A, EIF3B, EIF3CL, EIF3D, EIF3E, EIF3F, EIF3G, EIF3H, EIF3I, EIF3K, EIF3L, EIF3M, EIF4A3, EIF4G1, EIF4G3, EIF5A, ELMO2, EMB, EML3, ENDOV, ENKD1, ENKUR, ENTPD5, ENTPD7, ERBIN, ERCC8, ERGIC3, ERO1A, ERP29, ERVW-1, ESS2, ESYT3, EXOC2, EXT2, FAABTP, FABP3, FABP5, FADS3, FAM184A, FAM221A, FAM8A1, FASN, FBXW7, FERMT2, FGA, FIS1, FKBP1A, FKBP1B, FLNA, FLVCR1, FLVCR2, FMO2, FOLR1, FPGS, FSHR, FXN, FXYD1, FXYD2, FXYD3, FXYD4, FXYD5, FXYD6, FXYD7, FZD1, GABARAP, GABBR2, GABRA1, GABRA2, GABRA3, GABRA4, GABRA5, GABRA6, GABRB1, GABRB2, GABRB3, GABRD, GABRE, GABRG1, GABRG2, GABRG3, GABRP, GABRQ, GABRR1, GABRR2, GABRR3, GAK, GALE, GAP43, GAR1, GATD3, GBF1, GCH1, GDA, GEMIN2, GET1, GET3, GFER, GFPT2, GHRHR, GHSR, GIPR, GJA3, GJA4, GJA8, GJB1, GJB2, GJC3, GLE1, GLIPR2, GLOD4, GLP1R, GLRA1, GLRA2, GLRA3, GLRB, GNLY, GNRHR, GOLT1B, GOSR1, GOSR2, GOT1, GOT2, GPATCH8, GPD1L, GPM6A, GPR137B, GPR161, GPR35, GPRC5C, GPRC6A, GPX4, GPX7, GRAMD1A, GRIA1, GRIA2, GRIA3, GRIA4, GRID1, GRID2, GRIK1, GRIK2, GRIK3, GRIK4, GRIK5, GRIN1, GRIN2A, GRIN2B, GRIN2C, GRIN2D, GRIN3A, GRIN3B, GRINA, GRM1, GRPEL1, GUK1, GYG1, H2AJ, H3C14, HAGH, HAMP, HAS1, HBA1, HCAR1, HCCS, HCN1, HCN2, HCN3, HCN4, HDAC6, HEATR6, HEPH, HERC4, HK2, HMGCR, HNRNPCL1, HNRNPM, HPX, HSP90AB1, HSPA1A, HSPA1B, HSPA4L, HSPA5, HSPA8, HSPA9, HSPD1, HSPE1, HTN3, HTR1B, HTR2B, HTR3A, HTRA1, HUWE1, HVCN1, HYDIN, HYOU1, IDH3A, IDH3G, IDI1, IFT122, IFT140, IFT172, IFT20, IFT22, IFT25, IFT27, IFT38, IFT43, IFT46, IFT52, IFT54, IFT56, IFT57, IFT70A, IFT74, IFT80, IFT81, IFT88, INPP4A, INPP5J, IPO5, IQCH, IQUB, ISYNA1, ITIH3, ITIH4, ITPR1, ITPR2, ITPR3, JPH1, JPH2, KATNAL2, KCNA1, KCNA10, KCNA2, KCNA3, KCNA4, KCNA5, KCNA6, KCNA7, KCNAB1, KCNAB2, KCNAB3, KCNB1, KCNB2, KCNC1, KCNC2, KCNC3, KCNC4, KCND1, KCND2, KCND3, KCNE1, KCNE2, KCNE3, KCNE4, KCNF1, KCNG1, KCNG3, KCNG4, KCNH1, KCNH2, KCNH3, KCNH4, KCNH5, KCNH6, KCNH7, KCNH8, KCNIP1, KCNIP2, KCNIP4, KCNJ1, KCNJ10, KCNJ11, KCNJ12, KCNJ13, KCNJ14, KCNJ15, KCNJ16, KCNJ18, KCNJ2, KCNJ3, KCNJ4, KCNJ5, KCNJ6, KCNJ8, KCNJ9, KCNK1, KCNK10, KCNK12, KCNK13, KCNK15, KCNK16, KCNK17, KCNK18, KCNK2, KCNK3, KCNK4, KCNK5, KCNK6, KCNK7, KCNK9, KCNMA1, KCNMB1, KCNMB2, KCNMB3, KCNMB4, KCNN1, KCNN2, KCNN3, KCNN4, KCNQ1, KCNQ2, KCNQ3, KCNQ4, KCNQ5, KCNRG, KCNS1, KCNS2, KCNS3, KCNT1, KCNT2, KCNU1, KCNV1, KCNV2, KCTD10, KCTD12, KCTD13, KCTD14, KCTD15, KCTD2, KCTD20, KCTD3, KCTD4, KCTD5, KCTD6, KCTD7, KDELR2, KIAA1217, KIF12, KIF18B, KIF19, KIF21A, KIF27, KIF3A, KIF3B, KIF3C, KIF4A, KIF5B, KIF6, KIF7, KIF9, KIFAP3, KIFC3, KISS1R, KLC1, KLC2, KLHDC3, KMO, KPNA3, KPNA7, KYAT1, L2HGDH, LAMB1, LAMP1, LAMP2, LAPTM4B, LAPTM5, LARGE2, LBP, LBR, LDAH, LETM1, LHFPL5, LITAF, LMBRD1, LMBRD2, LMLN, LMNB1, LONP1, LOXHD1, LPAR4, LPCAT1, LPL, LRGUK, LRRC1, LRRC10, LRRC34, LRRC57, LRRC72, LRRC74A, LRRC8A, LRRC9, LRTOMT, LSS, LTB4R, LYNX1, MACF1, MACO1, MACROD1, MACROD2, MAD2L1, MAGOH, MAGT1, MAK, MAN1B1, MAOA, MAP2K1, MAP3K10, MAP3K11, MAP3K19, MAP3K20, MAP3K21, MAP3K7, MAPKBP1, MARK4, MATR3, MBOAT2, MC2R, MC4R, MCHR1, MCL1, MCOLN1, MCOLN2, MCOLN3, MCTP1, MDN1, METTL13, MFHAS1, MFN1, MFN2, MFSD2A, MFSD6L, MFSD8, MGLL, MGST3, MICU1, MINDY1, MINPP1, MLC1, MMAB, MMD, MNS1, MOK, MORN1, MORN2, MORN3, MPC1, MPC2, MPV17L2, MRGPRF, MRPL24, MRPL45, MRPL46, MRPS15, MRPS5, MS4A1, MS4A10, MS4A14, MS4A2, MSI2, MSRA, MTCH1, MTCH2, MTHFR, MTIF2, MTNR1A, MTR, MUC1, MYADM, MYBL2, MYBPC3, MYCBP, MYCBP2, MYCBPAP, MYH11, MYL2, MYL7, MYO1B, MYOM1, MYOM2, NALCN, NAPB, NCAPG2, NCBP1, NCBP2, NCOA5, NDUFA10, NDUFA12, NDUFA13, NDUFA2, NDUFAF6, NDUFB4, NDUFS2, NDUFS3, NDUFS4, NDUFV1, NEDD4, NEK1, NEK4, NEK7, NFXL1, NHERF1, NHERF2, NIPA1, NIPA2, NIPAL3, NIPAL4, NLE1, NLRC3, NLRP1, NLRP12, NME1-NME2, NME5, NME7, NME8, NME9, NOX1, NOX3, NOX4, NOX5, NPC1, NPC2, NPHP3, NPLOC4, NPPC, NPR2, NSF, NSUN6, NUAK2, NUCLEOLIN, NUDT14, NUDT5, NUDT6, NXF1, NXN, OCA2, OCLN, ODAD1, ODAD3, OGDHL, OGT, OPA1, OPN1LW, OPN4, OR1E1, ORAI1, ORAI3, OSBPL1A, OSCP1, OTUD5, OXA1L, OXCT2, OXR1, OXSR1, P2RX1, P2RX2, P2RX3, P2RX4, P2RX5, P2RX6, P2RX7, P4HA2, P4HB, PABPC4, PACRG, PAFAH1B1, PAFAH2, PAK4, PAM16, PANX1, PANX2, PANX3, PARP6, PCBP1, PCDH15, PCLO, PCSK6, PDCL2, PDE12, PDE1A, PDE1C, PDE9A, PDIA2, PDIA6, PDYN, PEF1, PENK, PEX1, PEX10, PEX12, PEX13, PEX14, PEX16, PEX19, PEX2, PEX26, PEX3, PEX6, PEX7, PFDN4, PGAP2, PHAX, PHGDH, PIDD1, PIEZO1, PIEZO2, PIF1, PIH1D1, PKD1, PKD1L2, PKD1L3, PKD2, PKD2L1, PKD2L2, PKDREJ, PKM, PKP2, PKP3, PLAC8, PLBD1, PLN, PLP1, PLP2, PLPP4, PLS3, PLSCR1, PLTP, PNN, PNPLA1, POC1B, POGLUT1, POGLUT2, POLR1F, POLR3C, PON1, POR, POSTN, PPCS, PPIB, PPIF, PPIL6, PPM1B, PPM1F, PPM1L, PPP1CB, PPP2R3B, PPP4C, PPP4R4, PPTC7, PRDX2, PRDX6, PRKACB, PRKACG, PRKG2, PRMT1, PRPF38B, PRPF39, PRPH2, PRRC2B, PRX, PSAP, PSEN1, PSEN2, PSMD10, PSMD6, PSMD9, PTAFR, PTBP1, PTGER1, PTH1R, PTK2, PTPDC1, PTPN23, PTRH1, PXMP4, PYGB, RAB11A, RAB13, RAB23, RAB6A, RABAC1, RABEPK, RALBP1, RAN, RBM14, RBM45, RBM8A, RBMXL3, RBP2, RBPMS2, RCBTB1, RCBTB2, RCHY1, RDH12, RELCH, RER1, RETSAT, RFFL, RFT1, RHAG, RHBDD1, RHBG, RHCE, RHCG, RHD, RHO, RIBC2, RLIM, RNF121, RNF126, RNF14, RNPS1, RO60, ROPN1L, RPAP3, RPL10A, RPL10L, RPL13, RPL14, RPL15, RPL18, RPL18A, RPL23, RPL3, RPL30, RPL34, RPL36A-HNRNPH2, RPL38, RPL6, RPL8, RPS13, RPS23, RPS26, RPS6KA5, RPS8, RPS9, RPSA, RSPH1, RSPH10B, RSPH14, RSPH3, RSPH4A, RSPH6A, RSPH9, RTCA, RTN3, RTTN, RUVBL1, RUVBL2, RYR1, RYR2, RYR3, S1PR1, SACM1L, SAMM50, SAP18, SAP30L, SAXO2, SC5D, SCARB1, SCN10A, SCN11A, SCN1A, SCN1B, SCN2A, SCN2B, SCN3A, SCN3B, SCN4A, SCN4B, SCN5A, SCN7A, SCN8A, SCN9A, SCNN1A, SCNN1B, SCNN1G, SCTR, SDC4, SDHB, SEC14L1, SEC24C, SEC31A, SEC61A1, SEC61A2, SEC61B, SEC61G, SEC63, SELENOS, SELENOW, SEPTIN7, SERAC1, SERP2, SERPINI1, SET, SETD1A, SETD3, SFXN4, SGMS1, SGSM1, SHMT2, SHROOM2, SIDT1, SIDT2, SIL1, SIRT2, SKP1, SLC10A1, SLC10A2, SLC10A3, SLC10A4, SLC10A5, SLC10A7, SLC11A1, SLC11A2, SLC12A1, SLC12A2, SLC12A3, SLC12A4, SLC12A5, SLC12A6, SLC12A7, SLC12A8, SLC12A9, SLC13A1, SLC13A2, SLC13A3, SLC13A4, SLC13A5, SLC14A1, SLC14A2, SLC15A1, SLC15A2, SLC15A3, SLC15A4, SLC15A5, SLC16A1, SLC16A10, SLC16A11, SLC16A12, SLC16A13, SLC16A14, SLC16A2, SLC16A3, SLC16A5, SLC16A6, SLC16A7, SLC16A8, SLC16A9, SLC17A1, SLC17A2, SLC17A3, SLC17A4, SLC17A5, SLC17A6, SLC17A7, SLC17A8, SLC17A9, SLC18A1, SLC18A2, SLC18A3, SLC18B1, SLC19A1, SLC19A2, SLC19A3, SLC1A1, SLC1A2, SLC1A3, SLC1A4, SLC1A5, SLC1A6, SLC1A7, SLC20A1, SLC20A2, SLC22A1, SLC22A10, SLC22A11, SLC22A12, SLC22A13, SLC22A14, SLC22A15, SLC22A17, SLC22A2, SLC22A23, SLC22A24, SLC22A25, SLC22A3, SLC22A31, SLC22A4, SLC22A5, SLC22A6, SLC22A7, SLC22A8, SLC22A9, SLC23A1, SLC23A2, SLC23A3, SLC24A1, SLC24A2, SLC24A3, SLC24A4, SLC24A5, SLC25A1, SLC25A10, SLC25A11, SLC25A12, SLC25A13, SLC25A14, SLC25A15, SLC25A16, SLC25A17, SLC25A18, SLC25A19, SLC25A2, SLC25A20, SLC25A21, SLC25A22, SLC25A23, SLC25A24, SLC25A26, SLC25A27, SLC25A28, SLC25A29, SLC25A3, SLC25A30, SLC25A31, SLC25A32, SLC25A33, SLC25A34, SLC25A35, SLC25A36, SLC25A37, SLC25A38, SLC25A39, SLC25A4, SLC25A40, SLC25A41, SLC25A42, SLC25A43, SLC25A44, SLC25A45, SLC25A46, SLC25A47, SLC25A48, SLC25A5, SLC25A51, SLC25A52, SLC25A6, SLC26A1, SLC26A11, SLC26A2, SLC26A3, SLC26A4, SLC26A5, SLC26A6, SLC26A7, SLC26A8, SLC26A9, SLC27A1, SLC27A2, SLC27A3, SLC27A4, SLC27A5, SLC27A6, SLC28A1, SLC28A2, SLC28A3, SLC29A1, SLC29A2, SLC29A3, SLC29A4, SLC2A1, SLC2A10, SLC2A11, SLC2A12, SLC2A13, SLC2A14, SLC2A2, SLC2A3, SLC2A4, SLC2A4RG, SLC2A6, SLC2A7, SLC2A8, SLC2A9, SLC30A1, SLC30A10, SLC30A2, SLC30A3, SLC30A4, SLC30A5, SLC30A6, SLC30A7, SLC30A8, SLC30A9, SLC31A1, SLC31A2, SLC32A1, SLC33A1, SLC34A1, SLC34A2, SLC34A3, SLC35A1, SLC35A2, SLC35A3, SLC35A4, SLC35A5, SLC35B1, SLC35B2, SLC35B3, SLC35C1, SLC35D1, SLC35D2, SLC35D3, SLC35E1, SLC35E2B, SLC35E3, SLC35E4, SLC35F1, SLC35F2, SLC35F3, SLC35F4, SLC35F5, SLC35F6, SLC35G1, SLC35G2, SLC35G3, SLC35G5, SLC35G6, SLC35H1, SLC36A1, SLC36A2, SLC36A3, SLC36A4, SLC37A1, SLC37A2, SLC37A3, SLC38A1, SLC38A10, SLC38A11, SLC38A12, SLC38A4, SLC38A5, SLC38A6, SLC38A7, SLC38A8, SLC38A9, SLC39A1, SLC39A10, SLC39A11, SLC39A12, SLC39A13, SLC39A3, SLC39A5, SLC39A6, SLC39A7, SLC39A8, SLC39A9, SLC3A1, SLC3A2, SLC40A1, SLC41A1, SLC41A2, SLC41A3, SLC43A1, SLC43A2, SLC43A3, SLC44A1, SLC44A2, SLC44A3, SLC44A4, SLC44A5, SLC45A1, SLC45A2, SLC45A3, SLC45A4, SLC46A1, SLC46A2, SLC46A3, SLC47A1, SLC47A2, SLC48A1, SLC49A4, SLC4A1, SLC4A10, SLC4A11, SLC4A1AP, SLC4A2, SLC4A3, SLC4A4, SLC4A7, SLC4A9, SLC50A1, SLC51A, SLC51B, SLC52A1, SLC52A2, SLC52A3, SLC5A1, SLC5A10, SLC5A12, SLC5A2, SLC5A3, SLC5A4, SLC5A5, SLC5A6, SLC5A7, SLC5A9, SLC61A1, SLC66A1, SLC67A1, SLC68A1, SLC6A1, SLC6A11, SLC6A12, SLC6A13, SLC6A14, SLC6A15, SLC6A16, SLC6A17, SLC6A18, SLC6A19, SLC6A2, SLC6A20, SLC6A3, SLC6A4, SLC6A5, SLC6A6, SLC6A7, SLC6A8, SLC6A9, SLC71A2, SLC7A1, SLC7A10, SLC7A11, SLC7A13, SLC7A14, SLC7A2, SLC7A3, SLC7A4, SLC7A5, SLC7A6, SLC7A7, SLC7A8, SLC7A9, SLC8A1, SLC8A2, SLC8A3, SLC8B1, SLC9A1, SLC9A2, SLC9A3, SLC9A4, SLC9A5, SLC9A6, SLC9A7, SLC9A8, SLC9A9, SLC9B1, SLC9B2, SLC9C1, SLC9C2, SLCO1A2, SLCO1B1, SLCO1B3, SLCO1C1, SLCO2A1, SLCO2B1, SLCO3A1, SLCO4A1, SLCO4C1, SLCO5A1, SLCO6A1, SLN, SMAP2, SMIM3, SMURF2, SNAP23, SNAP25, SNAP91, SNAPC3, SNAPC4, SNAPIN, SNCA, SNX27, SNX31, SON, SPAG1, SPAG11B, SPAG16, SPAG6, SPART, SPAST, SPATA17, SPATA4, SPCS2, SPCS3, SPEF2, SPEG, SPNS1, SPNS2, SPPL2A, SPRING1, SPTLC1, SPTLC2, SRC, SRP14, SRP19, SRP54, SRP68, SRP72, SRP9, SRRM1, SSNA1, SSR1, STAMBPL1, STARD3, STATH, STEAP1, STEAP2, STEAP4, STIM1, STIP1, STK38L, STOM, STUB1, STX1A, STX1B, STX4, SUCLG1, SUCLG2, SURF1, SVEP1, SYS1, TAF5, TANGO2, TAP1, TAP2, TAS1R1, TAS1R2, TAS2R19, TBCB, TBCC, TBCD, TCP1, TCTN1, TDP2, TEKT5, TEX47, TEX9, TFG, THBS1, THOP1, TIMCC, TIMM17A, TIMM22, TIMM44, TKT, TLN1, TM9SF1, TM9SF2, TM9SF4, TMBIM4, TMBIM6, TMEM165, TMEM178A, TMEM184A, TMEM184B, TMEM192, TMEM205, TMEM230, TMEM37, TMEM63B, TMEM67, TMIE, TMSB4X, TNFAIP1, TNNC2, TOGARAM1, TOMM40, TONSL, TOP3B, TPCN1, TPCN2, TPM1, TPTE, TRHR, TRPA1, TRPC1, TRPC3, TRPC4, TRPC5, TRPC6, TRPC7, TRPM1, TRPM2, TRPM3, TRPM4, TRPM5, TRPM6, TRPM7, TRPM8, TRPV1, TRPV2, TRPV3, TRPV4, TRPV5, TRPV6, TSFM, TSPAN33, TSPAN7, TSPO, TTC21B, TTC27, TTC29, TTC8, TTLL3, TTLL4, TTLL5, TTLL6, TTLL9, TTN, TTYH1, TTYH2, TTYH3, TUB, TUBA1C, TUBB4B, TUFM, TULP3, TUSC3, TXNDC9, TXNRD1, UBA5, UBA52, UBE2B, UBE2D2, UBE2D4, UBE2I, UBE2J1, UBFD1, UBXN11, UCP1, UCP2, UCP3, UFD1, UNC45B, UQCRC2, UQCRFS1, UQCRQ, USP14, USP2, USP42, VAMP1, VAMP2, VAMP7, VAMP8, VAPB, VCP, VCPKMT, VDAC1, VDAC2, VDAC3, VEGFC, VIM, VIPR1, VN1R1, VPS45, VPS4B, VWA5A, VWA8, WBP11, WDR19, WDR35, WDR38, WDR49, WDR5, WDSUB1, WWOX, XK, YIPF3, YJU2, YKT6, YOD1, YTHDF2, ZCCHC24, ZDHHC11, ZDHHC13, ZDHHC17, ZFAND2B, ZFAND6, ZMPSTE24, ZMYND10, ZMYND12, ZNF474
